Paper: PMC3525152
Source: Rummagene, which extracts columns of genes from supplementary tables. Genes are given as human symbols even where the study used another organism, and not in the table's order.

Column: 1479-7364-2-4-203.nxml--Gene
Caption: flanking the 36 autosomal genes known to be responsible for inherited hearing loss (Table **1**)  Genes responsible for inherited deafness (DFN) with neighbouring microsatellite markers used in the subgenome scanESPNGJB3KCNQ4OTOFTMIEWFS1DIAPH1POU4F3COL11A2MY O6EYA4DFN A5SLC26A5 (Prestin)SLC26A4 (Pendrin)TFCP2L3TMC1WHRNMY03APCDH15CDH23USH1C (Harmonin)MY07ATECTAMY O1AGJB2 (Connexin26)GJB6 (Connexin31)COCHSTRCCRYMOTOAMY015AACTG1MYH14CLDN14TMPRSS3MYH9TRIOBP
Genes (31): ACTG1, CDH23, CLDN14, COCH, COL11A2, CRYM, DIAPH1, ESPN, EYA4, GJB2, GJB3, GJB6, GRHL2, KCNQ4, MYH14, MYH9, OTOA, OTOF, PCDH15, POU4F3, SLC26A4, SLC26A5, STRC, TECTA, TMC1, TMIE, TMPRSS3, TRIOBP, USH1C, WFS1, WHRN
